Paper: PMC5424167
Gene lists read by software from the paper's tables and supplementary files (Rummagene). Names were converted to human gene symbols, whatever the organism studied; row order is not kept.

Column: ncomms15158-s6.xls-Sequences_by_Ord_wShippingRack-Unnamed_4
Caption: Supplementary Data 5Sequences of siRNAs used in the study
Genes (103): BIRC2, EGFR, MAPT, BCR, PRKD1, PRKCB, LIMK1, AURKB, HSPD1, FHL2, HSPA4L, RAC1, BAK1, STAT4, PRKCD, CDK13, CAMK1D, PPP5C, AIFM1, PACSIN1, CTNNB1, HASPIN, PLK2, CDK7, HSPBP1, SPHK2, FYN, PRKCH, EIF4G1, NEK2, MAPK7, PPP2CA, KDR, CSK, PRKCG, TYK2, AKT1, CDKN3, TNK2, IKBKB, DNAJB1, CCNB1, SOCS4, CTTN, PTK2, CREB1, BAX, LCK, CDK9, MAPK6, RELA, PTK2B, GSK3A, CCNE1, PRKCE, CASP6, BRCA1, ROS1, PTEN, INSR, PRKCA, STAT5A, JAK3, HSP90AA1, BCL2L1, NFKB1, CDKN1A, ERBB2, MAP2K3, PDPK1, NLK, PRKG1, NME7, TP53, MAPK9, HDAC4, GSK3B, PLCG1, MAP2K4, SPHK1, AK2, CYCS, GJA1, NFKBIA, IRAK2, PRKCZ, CANX, APP, JAK2, PPM1D, MAP2K7, MAP4K2, DUSP2, MAP3K5, JAK1, EFNA5, RAD23B, PRKAR1A, CHEK2, NFKBIB, MAP3K14, PAK1, ABL1

Column: ncomms15158-s8.xlsx-Sheet1-Unnamed_2; ncomms15158-s8.xlsx-Sheet1-Unnamed_11
Caption: Supplementary Data 7si RNA screen - qRT-PCR assay data
Genes (24): NFKB1, PTK2B, NFKBIB, EGFR, IKBKB, BIRC2, PRKCD, RELA, PLCG1, MAP4K2, PRKCZ, MAPK9, NFKBIA, PRKD1, MAP2K4, STAT5A, MAP3K14, MAP2K7, NLK, IRAK2, CAMK1D, JAK2, PTK2, PRKCE

Column: ncomms15158-s7.xlsx-Sheet1-Unnamed_1
Caption: Supplementary Data 6si RNA screen - Luciferase assay data
Genes (102): PRKCZ, ROS1, DNAJB1, TNK2, NFKB1, KDR, PTK2, PACSIN1, HASPIN, RAC1, NEK2, TYK2, AKT1, MAP2K7, EGFR, CTTN, SPHK1, CDK9, CDKN3, BIRC2, LCK, AIFM1, BCR, CANX, SPHK2, CSK, PRKG1, CYCS, PPM1D, CASP6, LIMK1, PRKCD, PDK1, NFKBIA, CDK7, EFNA5, NFKBIB, HSP90AA1, DUSP2, PPP2CA, BRCA1, PRKCB, PAK1, PLCG1, HSPD1, STAT4, MAPK7, BAK1, ABL1, JAK1, CCNB1, CHEK2, PRKCA, MAP4K2, HDAC4, PRKCG, CCNE1, MAPK6, NLK, CDKN1A, RAD23B, BCL2L1, FHL2, EIF4G1, PRKAR1A, JAK2, AK2, CDK13, PRKCE, STAT5A, SOCS4, JAK3, MAP2K4, HSPA4L, GSK3A, RELA, FYN, TP53, MAP2K3, CTNNB1, MAPT, HSPBP1, CAMK1D, PTEN, ERBB2, PLK2, PRKCH, GSK3B, APP, IKBKB, PRKD1, PTK2B, GJA1, IRAK2, INSR, AURKB, BAX, NME7, MAP3K14, CREB1, MAP3K5, PPP5C

Column: ncomms15158-s9.xlsx-Sheet1-Unnamed_11
Caption: Supplementary Data 8Comparison with published transcriptomics dataset
Genes (41): SMAD2, MYC, ID1, SMAD3, SMAD1, TCF7L2, SMAD5, CREB1, CDX1, MEF2A, FOXO3, CTNNB1, NOTCH4, NOTCH1, ETS1, E2F4, HBP1, CDX2, E2F1, SP1, NOTCH3, FOXO1, STAT3, RBPJ, GLI1, JUN, YY1, RELA, GLI2, SMAD7, LEF1, SMAD4, HNF1A, TP53, EGR1, AR, TCF7, TFAP2A, RUNX2, ETS2, NFKB1

Column: ncomms15158-s9.xlsx-Sheet1-Unnamed_21
Caption: Supplementary Data 8Comparison with published transcriptomics dataset
Genes (45): FOXO3, SMAD2, USF1, ETS1, SMAD1, E2F1, SMAD6, MYC, SREBF1, GLI2, NOTCH3, HIF1A, NR1H2, SMAD5, HBP1, CDKN1A, RELA, CTNNB1, SMAD3, NFYA, YY1, AR, JUN, SMAD4, FOXO4, SREBF2, CREB1, TP53, RBPJ, RELB, FOXO1, NOTCH1, MSX2, TCF7, NR1H3, NFKB1, GLI1, STAT3, NOTCH4, RUNX2, SP1, SMAD7, TCF7L2, EGR1, ID1

Column: ncomms15158-s9.xlsx-Sheet1-Unnamed_31
Caption: Supplementary Data 8Comparison with published transcriptomics dataset
Genes (62): SP1, TCF7, RUNX2, RBPJ, RELB, FOXO1, NFKB1, E2F3, NFYA, HNF4A, NR1H3, SREBF2, JUND, CEBPA, TP53, AR, USF1, CREBBP, NR2F1, SMAD6, HNF1A, CTNNB1, PPARA, NOTCH1, EGR1, GLI1, MSX2, ETS1, SMAD1, NOTCH4, MYC, CREB1, YY1, STAT5A, SOX2, E2F1, SMAD2, DLX5, SMAD7, TCF7L2, NR1H2, ATF6, SMAD5, STAT5B, SREBF1, HIF1A, STAT3, FOXO3, FOXO4, RELA, GLI2, VDR, RXRA, SMAD3, STAT1, EP300, POU5F1, JUN, THRB, SMAD4, GATA4, CEBPB
